Paper: PMC6499921
Source: Rummagene, which extracts columns of genes from supplementary tables. Genes are given as human symbols even where the study used another organism, and not in the table's order.

Column: supplementary_table_2.xlsx-supplementary_table_2-symbol
Caption: Supplementary Table 2
Genes (28): FCGR1A, TRIM67, KRT14, LRRC38, MAB21L3, SUSD5, MMP8, SLC12A3, DISC1, AMER2, ROS1, DPPA4, LYZ, CA10, DIO2, EREG, OR51E2, ART3, CYP1A1, CCNA1, CAPN13, PCDHA9, CRYBA1, PRAME, SLC16A12, LIPG, GDF7, CSDC2
